Paper: PMC4480720
Gene lists read by software from the paper's tables and supplementary files (Rummagene). Names were converted to human gene symbols, whatever the organism studied; row order is not kept.

Column: oncotarget-06-7838-s001.pdf-4-CCND1
Caption: stably expressing EBV-miR-BART7-3p (5-8F-BART7-3p and CNE1-BART7-3p) and two corresponding control cells (5-8F-NC and CNE1-NC) (**Figure S1A, S1B**)
Genes (9): CCNB1, CCNE1, CCNA1, CDK2, GAPDH, CDK1, CCND2, CDK4, RB1
